Source: Rummagene, which extracts columns of genes from supplementary tables. Genes are given as human symbols even where the study used another organism, and not in the table's order.

Genes (5): CES2, CYP2C9, GCLC, SLCO1B1, SLCO1B3
Column: CDM-15-581.pdf-5-Transporter

Genes (6): ABCB1, CES2, CYP2C9, GCLC, SLCO1B1, SLCO1B3
Column: CDM-15-581.pdf-5-Coding

Genes (6): ABCB1, ABCC2, SLC15A1, SLC15A2, SLC22A6, SLC22A8
Column: CDM-15-581.pdf-9-Coding_gene

Paper: PMC4435065
